Paper: PMC10910508
Gene lists read by software from the paper's tables and supplementary files (Rummagene). Names were converted to human gene symbols, whatever the organism studied; row order is not kept.

Column: ja3c12791_si_001.pdf-2-Construct
Genes (8): C9, SUPT20H, C12orf57, PLAC8, C6, C7, C4A, C5

Column: ja3c12791_si_001.pdf-3-Unnamed_0
Genes (10): SUPT20H, C4A, C3, C12orf57, C5, C7, NR5A1, C6, C9, C2
